Paper: PMC3401335
Source: Rummagene, which extracts columns of genes from supplementary tables. Genes are given as human symbols even where the study used another organism, and not in the table's order.

Column: v1.xml-Table_1-Unnamed_5
Genes (6): C2, C3, C4A, C5, C6, C7
